Paper: PMC3774660
Source: Rummagene, which extracts columns of genes from supplementary tables. Genes are given as human symbols even where the study used another organism, and not in the table's order.

Column: pone.0074063.nxml--Gene
Caption: lie in a cluster on chromosome 22. 18 SNPs in the region were analyzed (**Table 3**)  Association of markers in the APOBEC3 region with MSAPOBEC3AAPOBEC3A_BAPOBEC3BAPOBECB_CAPOBEC3B_CAPOBEC3_DAPOBEC3FAPOBEC3F_GAPOBEC3G
Genes (5): APOBEC3A APOBEC3A_B APOBEC3B APOBEC3F APOBEC3G
